Gene lists read by software from the paper's tables and supplementary files (Rummagene). Names were converted to human gene symbols, whatever the organism studied; row order is not kept.

Genes (1666): ECE1, API5, NUCB1, YWHAE, GSPT1, RNF126, UQCRB, EHBP1, BCL7C, PSMD5, RABL6, RPL15, ARHGDIA, G3BP2, SKP1, RPS14, COX6B1, TRAFD1, HSPB1, LBH, CD2AP, FARSB, H1-4, ZYX, SRSF7, NHP2, DBN1, LYSMD1, NSDHL, PRDX5, DDX23, ARK2N, SRSF6, PA2G4, NUP35, CS, CCT7, HINT2, UBFD1, FDX1, CPNE1, KCMF1, ATP6V1A, ZNF768, NRF1, ARF5, GART, LAMP2, GRPEL1, RBBP6, FIP1L1, TXLNA, SYNRG, NELFE, RPL30, PPM1A, CCT5, REXO2, PES1, CNOT2, SH3KBP1, NDUFS3, APRT, TMSB10, OTUD5, C1orf198, SPINDOC, NOL7, RCC2, ILF3, SOD1, RPLP1, SUPT5H, NOP14, IRF2BP2, GATC, PTPN1, RTN4, CAPZA2, PFDN5, CTNND1, EIF1AD, CCAR2, DLST, HNRNPM, USP10, SMNDC1, ALDOC, BCL9, COX5A, SF3B3, RPLP2, LONP1, SNAP23, TIMM44, BAG3, RBBP7, SDHA, CCDC43, AMOT, CCT4, CTSD, RPL8, UBA1, NUMA1, ROBO1, EFHD2, RPL21, POLR2D, JUP, MBNL1, HMGCS1, EDC4, ARCN1, DPY30, STAU1, PARK7, PRDX1, PPP4R2, SART1, PDLIM5, ATP5PO, UTP14A, SEC23A, EEF1G, PNPO, TCF3, NSRP1, AHCYL2, ETFA, ATP1A1, ITGAV, MFAP1, TIAL1, RBM26, ZFAND6, FXN, FXR1, PSMB2, HSP90AB1, ARL6IP5, FKBP11, SGTB, PRDX3, PPP3CA, YWHAG, SSR4, ARPC5L, DDX42, PDAP1, NUCKS1, BOLA2, RPS16, PHF10, TCF20, YWHAQ, MIX23, ALDH1A1, NES, CUX1, PRP4K, PEPD, EIF6, PSMB7, UMPS, LLPH, CFL1, ACTL6A, PARP1, HMGB2, ESD, AFTPH, FREM2, MTPN, DRAP1, CCDC50, RTN1, ZNF143, SNRPD3, NAP1L1, TMED10, PAFAH1B2, LEMD2, ACBD7, BIN1, RTF1, PYGL, SMC3, SDE2, CC2D1A, MCFD2, AK1, HNRNPC, DPF2, CLIC4, BCL10, UBE2O, ALCAM, SSR1, RBM17, CCT8, HADHB, PGAM5, FSAF1, IQGAP1, COX5B, CRTC1, DOHH, BAD, PSMD1, RILPL1, ENO2, SPTY2D1, MTREX, MLLT11, KNSTRN, CLTB, CKS1B, HSPA4, HNRNPAB, UBE2E2, SYAP1, NRBF2, CCDC97, PPP1CC, ATP5PD, PRDX2, GYG1, WASF2, SCRIB, NR3C1, ARFGAP2, TLN1, BLOC1S2, CDK12, DCPS, ENO1, C12orf57, PTGES3, TPD52L1, CTTN, CASC3, MTHFD1L, USP5, ALDH2, EPB41L2, GCFC2, CORO1B, PLIN3, MED22, PTMS, TEX264, SZRD1, PTBP1, NFYB, RPL19, CCDC86, KGD4, PAF1, DNASE2, PABPC1, ATP5F1D, CTNNBIP1, PKP2, CACYBP, SRSF2, BTF3L4, USO1, AKT1S1, POLD3, DNM1L, GRB2, EFTUD2, RPS15, GPKOW, VCP, MPST, KARS1, PSMD3, PRPF3, BYSL, RAD23B, STXBP1, PTPN11, LARP4B, RRS1, STIM1, MBD3, U2SURP, RIF1, HSD17B4, PGD, KIF5B, CCDC124, MECP2, G6PD, LGALS1, COBLL1, COPS8, PSMC4, EBNA1BP2, POMP, XRN2, MAP7D1, PACSIN3, SNX1, AIFM1, TUBB4B, DDX6, CPSF1, AHNAK, EEF1B2, MAT2A, GAA, PPP2R2A, MANF, CDC5L, TERF2IP, ATP5PF, UBQLN2, GOLGA3, ATP5F1A, YLPM1, PFDN4, FNBP4, TPT1, CD276, SRRM1, NDUFV3, SUB1, RPRD2, TXN2, EIF3A, GET3, EIF4ENIF1, RELCH, GANAB, FTH1, PJA2, CLINT1, GNS, GTF2F2, SERF2, LUC7L3, GATAD2B, CRK, RAMAC, UBQLN1, CDC37, RNH1, RAB7A, NOP2, NCSTN, CGN, MAPK1IP1L, WARS1, AIP, ASNS, PAICS, SLC25A6, SNX5, DNMT1, TSC22D1, CDC26, TACC3, TMOD3, H1-0, TARDBP, CD44, CDCA3, QDPR, PCMT1, BLVRA, CD36, ACLY, RPL10A, CISD1, NUDT21, CDK1, HSPA5, RALY, TRIM28, ATXN2L, FTL, EZR, NAA10, KHDRBS1, HCFC1, MCM7, TPM4, RPL29, SPC24, OGFR, SRRT, PACSIN2, RPS24, KRI1, FAM114A2, GDI1, PDHA1, CSRP2, P4HB, CEP170, SYNCRIP, BOLA1, KLC1, EIF4B, TJAP1, CNPY3, ACOT7, PRPF6, DNAJB1, TFAM, SUMO2, CHMP1A, CENPF, HDLBP, FDPS, ANXA5, EIF5, RUVBL1, RPS9, SUGP2, NEBL, IGF2BP3, UCHL3, MAPK1, GTF2E1, ECH1, GSTM3, SUMO1, FGFR1OP2, METTL14, BID, POLR1D, HIBADH, SLK, G3BP1, CHMP5, LRPPRC, PPCS, CCDC91, CPSF6, CRACD, TOMM34, RAB10, TPI1, FAM204A, PATL1, ISCA2, GINS3, RFX5, MEF2D, ACTN1, PRPF40A, RPL5, WBP4, NPEPPS, PDIA3, SMC4, TPR, DDX1, USP14, CCT3, MPHOSPH6, SOD2, LAMP1, EIF4A3, PHRF1, CROCC, SLIRP, TSSC4, AVEN, COXFA4, RNASET2, EPB41L1, SLC25A5, CSNK2A2, NOPCHAP1, ASNSD1, RRP15, ZNF609, H1-10, CBR1, CNPY2, EIF2A, PRCP, SMC2, PSMA3, SCOC, EMD, SRSF9, BAG1, TOMM22, PSMD2, AKAP8, SARNP, PPIE, CANX, PUF60, RANBP2, SLC39A10, ZRANB2, BSDC1, PFAS, MCM6, ZNF830, TBCA, ADSL, KDM3B, RPS5, WDR44, SPTAN1, NUSAP1, PSPH, RBM25, NONO, COX4I1, ACTR1A, PSMD13, IGBP1, RRM2, ARG2, ANP32B, PSMB4, GMPS, WIPF2, MRRF, SSB, KPNA3, CHTOP, SLAIN2, GMNN, ETFB, YARS2, NIN, ZNF207, FAM114A1, TRAP1, NUDT5, VAT1, STAT1, CCDC6, NUP214, BOD1, NME1-NME2, GPC4, HSD17B10, RNF114, PGRMC2, OXCT1, MKI67, MYG1, RNF20, CHCHD6, LMNB2, GLB1, AARS1, NDUFAF2, PKM, MDH2, RPL3, FASN, CPVL, CTNNB1, HSPD1, PLIN2, NBN, RPS25, TBC1D5, TCEAL1, CSE1L, CAPNS1, SH3GL1, KRT18, PRKCSH, EEA1, HNRNPA2B1, HSPA9, HNRNPDL, DNAJB14, GOT2, NDUFS8, ZNF638, RPL35, CCT2, RSRC2, PYGB, TBC1D4, ITGA2, URM1, PFN2, PTRHD1, UBAC1, ITGA5, TARS1, COTL1, DSG2, RPL7, EPS15, PNISR, SNRPA1, CAP1, PAWR, YWHAB, HABP4, MRTFB, PPP1R7, XPNPEP1, WDHD1, CWC27, PDS5B, NUDCD2, PSMB1, NCOA6, MSRB3, CALCOCO2, H1-2, UBA6, AHCTF1, GPATCH4, CHERP, ZFYVE19, SNRNP70, PDHB, PIN1, RTCB, NDUFA2, AK4, CUEDC1, NAT10, EIF4EBP1, CFL2, MRFAP1, TRA2B, SLC3A2, LMO7, DACH1, VAPA, NDUFV2, POLR3G, RDX, CCDC102A, CTCF, RAD50, PPFIBP1, FLYWCH2, E2F4, CRKL, POLR2M, EIF3E, CDV3, BAG2, HP1BP3, HGS, ACAA2, RPS7, IWS1, CETN2, MNAT1, AHSA1, RPL9, SURF6, RBM8A, SLC7A6OS, SUCLA2, NUP98, RBM10, CNN3, SDF2L1, CHMP2A, COPA, UBAP2L, SRI, EIF3B, MYH10, CCDC174, DNAJC2, FKBP15, PSMD9, DPYSL2, PRRC2C, SND1, DDI2, UBXN1, TP53BP1, SRSF5, RNF181, IGF2BP1, PFN1, EIF2B4, PRKAR1A, TSC22D2, ALDH18A1, PUM1, CAT, CLTC, QRICH1, SRRM2, DAZAP1, DDRGK1, UBQLN4, PPP2R1A, ARHGAP18, GPRIN1, HEXIM2, PHPT1, NOP16, PSMD11, PICALM, BAX, CDK5RAP3, ADK, AAMDC, PPP1R9B, DYNC1I2, RPL31, LRPAP1, RBM6, EFCAB14, SNRNP27, SCAMP3, DARS1, SUGP1, RBMX, PEA15, RPL17, FN1, HNRNPF, MAPT, TCEAL4, SORD, ABLIM1, VGLL4, SNX2, VIM, H1-3, SOX5, PSMA7, EWSR1, RCN2, NENF, MRPS27, SERPINH1, COPS3, BCAM, UCHL1, UBL4A, TXNL1, ALDH7A1, BAG4, PIH1D1, GSR, RPS2, ECHS1, COMMD9, DSP, TTC1, SUCLG2, SF3A2, EIF3M, GOLM1, KIF4A, GAPDH, FAH, SEC16A, BZW2, HIRIP3, LAMC1, TFAP4, UBE2M, MARCKS, ERP29, PRRC2B, ESF1, SF3A1, CCT6A, RPS13, APMAP, PPT1, STX7, PABPC4, MZT2A, MPHOSPH10, MSH2, FSTL1, URI1, MYCBP, SETD7, YTHDF1, NUP93, ATG3, THYN1, TIMM10, SNAPIN, MRPS5, PBDC1, PCBP2, RBM39, DEK, VDAC1, ATAD3A, PCNP, PRPF31, DNAJB6, PDCD5, PPA1, CCDC12, ATP6AP1, GDI2, MYBBP1A, PHB1, WBP2, TXNDC5, SPTBN1, TWF1, RPL23A, PRMT1, GORASP2, GFM1, TKT, LUC7L, CD63, RBM27, RUVBL2, ARL2BP, EPN1, LARS1, EIF1, YWHAH, CBX5, SF3B1, ADAR, PNPT1, EDF1, MRPL12, HNRNPH1, CRACR2A, BORA, CZIB, ATP6V1F, PSMC2, NDUFS6, PROCR, PRCC, TRIM25, PDIA6, MIER1, FLNC, PUS7, CAND1, ANXA1, FAM107B, RPRD1B, PHB2, SH3BGRL, TCERG1, SSBP1, TBC1D10B, BZW1, PLS3, AFF4, MIF, SNRPC, NMT1, IKBKG, CYCS, CPNE3, PSMC6, CORO7, PPHLN1, HECTD1, CCS, PRDX6, PFDN6, AIMP1, PRPF8, NUCLEOLIN, UPF3B, RAB11FIP1, NHERF1, PSMA5, PPID, RANGAP1, TARS2, RANBP1, EIF4G2, ENSA, SEC24C, AHCY, DDX21, RPS6, HMGN5, DNPH1, PNP, SLTM, C1orf122, ZC3H4, HPRT1, ZGPAT, CCAR1, PHF3, GRHPR, DHX38, LAP3, MTDH, GOLGA2, PSMD14, MARCKSL1, RPP25, KPNB1, CLIP2, SNRPE, PCBD1, PPP1R8, DFFA, REPS1, CCDC85C, CKAP4, THRAP3, SNX12, PSME2, MATR3, PRRC2A, C1orf52, CTNNBL1, RPS3, SRSF4, COPB2, CHAMP1, RPL24, NSFL1C, HNRNPUL1, ANP32E, OXSR1, ENY2, PSME1, IGF2R, RPS11, NFU1, EIF5B, THUMPD1, COPG1, SSNA1, ILF2, NAPG, HMGB3, ADD2, ZDHHC5, UGP2, TFIP11, HSPA8, ALDOA, PSMA2, PLD3, RNF113A, EIF4H, PPP1R12A, CKB, VCL, DBNL, CLIP1, PALLD, SDF4, VAPB, NHERF2, FAM50A, SAP18, CYB5A, LAMTOR5, APEX1, SP1, PEBP1, CCDC9, TMEM109, EEF2, LSM8, ERH, GLRX3, CHTF8, GSS, CHCHD4, YBX3, TFRC, NARS1, PITRM1, RPL27, GFPT1, NUFIP2, SCAF4, PFDN2, HNRNPH2, WDR33, ADI1, XRCC6, MTHFR, HNRNPU, PGLS, LUC7L2, PPP1R11, ARFGAP1, FSCN1, SCAF8, GPATCH11, SPECC1, RBM14, PPM1B, RCN3, CAST, TIMCC, EIF3G, GOLGA5, GADD45GIP1, SF3A3, ACAT2, SMC1A, SRXN1, ITGB1, MRPL50, CCDC117, HYPK, VPS4B, HNRNPK, GPHN, ERC1, KIF2A, LRRFIP1, PHGDH, HSPE1, ZC3H18, MED10, U2AF2, ACADM, UQCC2, SNW1, PSAT1, OTUB1, TTLL12, MRPL49, TMA7, EIF3L, SON, ZNRD2, YTHDF3, FKBP5, PGM2, UBXN7, RTF2, RERE, ATP6V1B2, GSTP1, NELFB, CAPZA1, TMX1, CDC42EP1, LEMD3, MRPS34, RBBP4, HEXIM1, COLGALT1, ARPC2, PAIP2B, CSTF2, SAE1, ZNF148, PSMB6, POLR2A, MTHFD1, ARGLU1, SRP14, RTRAF, EIF4A1, SGTA, NOLC1, POLR1G, SAFB2, INIP, PCBP1, ENAH, POLDIP3, PDCD6IP, OAT, UBE2V1, SCP2, RPN1, TCP1, ATF1, DECR1, TXN, MRPL52, FHL1, HSPA4L, CHP1, HNRNPR, DCTN2, PSAP, MRPS31, DLD, RABEP1, GRWD1, LETM1, ME2, LUZP1, GINS4, HDGF, FLOT2, COA7, PDCD4, VARS1, RPL38, KHSRP, PRR14L, RNASEH2C, AATF, CUL4B, CCDC137, BCAS2, ATRX, RBM42, ZEB1, BANF1, SPAG7, CDC42EP4, ATP5IF1, PSMC3, ACTN4, VBP1, WTAP, XRCC5, PDIA4, SRPRB, MAGED1, DNAJC12, PSMA6, MDC1, DKC1, FARSA, YWHAZ, TIPIN, HYOU1, SCAF11, TIMM13, ATP5F1B, TOM1, LZTFL1, RPL36, LRRC59, MAP4, TUFM, GSKIP, WASL, LARP4, ABAT, DTNBP1, AIF1L, CIRBP, MYOF, ELAVL1, SFPQ, SRP9, ACAT1, BRD4, HMGN2, TUBB6, NEXN, CFDP1, CNOT3, FUBP1, TPD52L2, DNAJC8, ZC3H8, RAB1A, ZFYVE16, HADHA, GOT1, GCA, EIF3J, LENG1, HEXB, GOLGB1, PPP1R10, ADH5, SHMT2, ABRACL, ALDH9A1, HTATSF1, NIFK, RPS3A, CHCHD3, DNAJC9, OPTN, DCTPP1, PITPNB, SRSF11, OGA, FEN1, AMPD2, MAX, SPAG9, PRDX4, NDUFA8, BLOC1S3, STIP1, PDLIM7, GEMIN6, PPIA, TXNDC12, PSMD4, PLOD1, HDDC2, TOX4, FUBP3, PPIB, XTBD1, CREB1, EIF3F, H2BC26, CLNS1A, RPS12, HMGA1, CWC15, DHX15, YAP1, PTMA, NDUFAB1, LASP1, STRAP, YBX1, RFC1, GATD3, LIMA1, RPA3, CHMP4A, SRSF1, DDOST, WWTR1, C1QBP, RSF1, NRGN, SNRPF, NUDT9, THOC2, LRRFIP2, UQCRC1, GPALPP1, ARF4, ITM2B, FAM32A, SART3, EML4, OLA1, C12orf43, GID8, EPB41, PQBP1, ADSS2, CBX1, LDHB, TCEA1, FKBP10, UBE2Z, GOLIM4, AAK1, PPP2CB, TNRC6B, CALML3, ZNF593, TMF1, THTPA, NUP50, RSL1D1, NANS, IPO5, FABP5, IDH1, PFDN1, SF3B2, H4C1, EEF1D, NIPSNAP1, AGFG1, SAP30BP, GLOD4, NUTF2, MAGED2, UBE2K, BSG, FARP2, GLRX5, LTV1, GCC2, TALDO1, LPP, DPYSL3, COL3A1, LRATD2, MPHOSPH8, HSPA1A, LSM14A, PFKM, RPS19, KIAA1143, S100A13, UGGT1, PSMC1, POLR2I, TBCE, TAF7, CD2BP2, RPS15A, MAP7D3, PMPCB, PPM1G, PGAM1, LTA4H, SMS, PHAX, ALYREF, CTSB, SEPTIN11, AK2, STX12, SCEL, SPR, PDXDC1, SEC61B, SNAP25, HADH, MCM4, C9orf78, STMN1, HS1BP3, SDC4, TPPP3, SEC31A, DDX46, SUGT1, FUS, LARP1, RAI1, DHX9, CLIC1, ECI2, PSMA1, CSDE1, CEP43, SF3B4, GPATCH8, FKBP3, EHMT1, PGM1, SLC4A1AP, CPSF3, PPIF, ANLN, ATF2, HSBP1, MEA1, AKAP12, PIN4, RPS18, HSP90B1, TPM1, PGK1, LNPEP, C9orf40, YTHDF2, CNPY4, ARPC3, EIF4EBP2, GSE1, GLO1, HMGN3, CIAPIN1, CTTNBP2NL, ZC3H15, RWDD4, CREBBP, STUB1, CAAP1, RAD23A, SNX3, RPL6, HUWE1, ABCE1, TMEM263, ANAPC13, RPL22, BCLAF1, DYNC1LI2, HNRNPL, STOML2, TFG, NUP153, HMG20A, TAF15, FAU, NDE1, LAMTOR1, DAG1, SSRP1, EIF2S2, ERCC6L, PSMC5, ARPP19, HNRNPA0, USP7, ANP32A, BAG6, GIGYF2, SKA3, HSPH1, LZIC, SRM, TPD52, CALR, RABEP2, ATIC, CISD2, KIAA1191, MRGBP, STX6, DNTTIP2, ORC2, RRBP1, SDC1, SRP72, GRSF1, DDX39B, TBCB, SRSF10, MAP7, NAP1L4, MRPL41, KTN1, PPP1CA, SERBP1, PSMD8, RAVER1, TIMM9, RPS20, DDX17, TJP1, WBP11, PAFAH1B3, IMPDH2, GMFB, LYSMD2, SCAF1, PSME3, MED29, FTSJ3, RBM33, RSRC1, DPP3, CMPK1, HNRNPH3, CAD, PSMF1, LMNB1, TXNDC17, PPIL3, PPIH, CAPRIN1, PUM2, NFATC2IP, PSMB3, ADRM1, CAPZB, DDB1, MRPL34, CHMP4B, PCP4, SIKE1, CPD, DBNDD1, KCTD12, DRG1, NCOA1, NDUFS4, PRMT5, NPM1, FKBP4, APEH, MRPS23, FHL3, PABPN1, YARS1, UBA2, PDLIM1, GRN, PSPC1, FH, ESYT1, LIN7C, DDX19A, NCOR1, EIF2S1, ZWINT, PDS5A, IGF2BP2, RPL11, CNOT12, ALDH1B1, OCIAD1, CLTA, PHF23, MAPRE1, HSP90AA1, ARID1A, GGCT, DENR, AMD1, COPRS, SUMF2, DDX27, ACTB, RCN1, MYL6B, PCNA, CORO1C, LEO1, TUBB, DDAH1, SELENBP1, ANXA6, CADM1, SNRPD2, HMOX2, RAN, UAP1, MACROH2A1, LRP1, UGDH, CBS, MCM3, PKIA, MYH9, PCK2, PBXIP1, RRP1B, PABIR2, BCCIP, DUT, MCM2, UFM1, LSM3, SAFB, PRKDC, TSR2, RWDD1, DBI, NUP62, HNRNPA3, PIR, SLC1A5, BUD13, CMBL, C19orf25, UQCRH, TIMM8B, RPL4, PML, TAF10, CARHSP1, ZCCHC8, UIMC1, RPS21, CDKN1B, ERP44, UBE2L3, PLEC, PPIL1, DIDO1, PAK2, RBM3, ISY1, BUB3, RPL13, SNRPA, CRIPT, RPS28, EIF5A, LRRC47, GCSH, FLNA, WDR1, PSMA4, COA4, HEBP2, SUPT16H, VPS35, ANKHD1, EIF2B1, GPI, TPP2, PNN, MSN, ATP6V1E1, CNDP2, ATN1, ACO2, PDHX, RSU1, MCM5, BLM, DDX5, IMPA1, ARFGAP3, H1-5, HMGN1, CBFB, PTK2, PELP1, NACA, RPL23, MDH1, NUDC, CARS1, NDUFA13, IK, SRSF3, CRB2, CBX3, DAB2, STAM, DDX54, UBAP2, SNAP29, GTF2I, KNOP1, MAVS, ASPH, EIF3I, PSME3IP1, PRPF4, TSC22D4, FAM162A, NME1, MAP7D2, HTRA2, PDCD6, POLE3, PHACTR4, CUTA, IPO7, OXR1, UBR7, HNRNPD, USF2, TIMM8A, NASP, MIA3, PPP1R14B, COASY, RPS8, EPRS1, PGRMC1, ZNF326, MSH6, DR1, ALMS1, BOD1L1, MAP1B, RNPS1, TBL1XR1
Column: mmc4.xlsx-COLO320DM-Symbol
Caption: selected TNKSi-sensitive cells, while 501 proteins were found in RKO cells (Figure S2D and **Table S4**)  Table S4. Excel file containing the results of NOISeq differential expression analysis for SILAC proteomics data for each of the cell lines and Venn analysis results, related to Figures 2 and S2(Sheets 1–5) Lists of differentially expressed proteins. The sheets contain columns depicting symbol, control mean, treatment mean, log2 fold change, and probability. For Sheets 1–7, upon vehicle control (0.01% DMSO) and G007-LK (1 μM) treatment (24 h) of COLO 320DM, UO-31, OVCAR-4, ABC-1 and RKO tumor cell lines. Missing values are replaced by the value 0.3. (Sheets 6–7) Venn analysis across all cell lines for downregulated and upregulated proteins (proteins with probability >0.8 included). The sheets contain columns labeled with cell lines, total number of proteins identified, and protein name

Genes (2076): JUP, RPS2, RPL19, RRM1, STX3, RBM5, UCHL5, AGPS, NANS, CTTNBP2NL, SUPT16H, PPP1R7, MCM2, SNX6, TAF15, PTGIS, DCBLD2, RPL27A, SCAF4, POR, PPL, BTF3L4, ATP6V1A, CAB39, TPI1, HNRNPH3, OLA1, CTNNA1, RAB6A, TERF2IP, PAIP1, PTPMT1, RBM39, DHPS, NLN, RPS20, CANX, NQO1, APLP2, FEN1, DIAPH1, SCAF11, TIMM44, PKM, SEC23A, S100A10, TTC1, UBE2K, BYSL, TOP1, CBS, CCDC6, TFG, PRDX1, CTSA, TPD52L1, RARS1, COPS8, RPL27, UBE2C, FLYWCH2, MDH2, PSMD8, DPY30, ITGA5, PGLS, CPSF6, HSP90AA1, CCDC50, RPL30, TPM1, ALDH18A1, PGM2, SAP18, PABPC1, RPN1, SNX1, YLPM1, LSM14A, HABP4, GLB1, DNAJC8, CLINT1, UBE2I, SARNP, UBXN1, RTF2, IGF2BP1, NUP98, STOML2, NUP43, MBNL1, DYNC1H1, EHD2, IDH3A, GANAB, MAP4, DCPS, CCAR1, L1CAM, LDHB, ARPC2, CTTN, GSTK1, COPE, CCT3, RPL23, NT5C2, GOLT1B, PSMD3, CSNK2A2, PHPT1, CHMP1A, PGAM1, ANXA4, AIFM1, PSMF1, SCRN1, SERPINB1, SH3BGRL, MAGOHB, SACM1L, PIN1, RUVBL1, MICAL3, ERC1, NCEH1, STAT6, NPLOC4, EIF3M, KLC1, TUBB, MRPL49, PAK2, GSPT1, WASL, LZIC, NDUFAF2, KIAA1217, DDAH1, PSMD6, PDLIM5, TP53BP1, CHMP4C, CCDC9B, TXNDC12, PRMT1, ALDH3A2, BRK1, BZW1, RPL6, SCOC, PLAA, PRMT5, AP2A2, MAN2B1, DRAP1, CMBL, PFDN1, RPS15, UBAP1, ATP1A1, SUPT6H, MRPL41, PARP4, RAB14, NUP214, ENDOD1, GATC, EIF5B, HGS, AGFG1, DYNC1LI1, POLDIP3, FLNC, PA2G4, AHCTF1, FERMT2, PPM1G, TNS3, SRC, PGRMC2, RPS3, ABCF2, SDHA, RPL15, UGGT1, MYL9, CPNE1, HNRNPDL, CLIC4, PRPF6, FAM114A2, CCN1, AHNAK, PPFIA1, FIP1L1, SRA1, SUGT1, ZYX, SNRPF, APRT, IKBKG, FKBP8, RAB5B, TUBB2A, TCP1, TRMT112, ESYT2, ZNF326, RAB5A, AP1M1, ASRGL1, SGTB, DECR1, VAT1, BASP1, DSG2, PFDN6, PML, PSMD4, PAF1, CCT7, NIFK, ZNF185, RANGAP1, PSME2, ATP5F1D, VCL, SPECC1, ACAA1, GNPNAT1, CORO1C, MACF1, SRP54, VILL, GSDME, LAD1, CTNNA2, EPS8L2, EIF4H, SERPINE1, NUFIP2, LUC7L2, PALLD, PEX14, IGF2BP2, MTHFD1, FSTL1, PFDN5, RPL29, RANBP2, HADHB, TMEM263, URI1, HMG20A, ACSL4, FDPS, CNPY4, RBM17, CARS2, AKT1S1, SNRNP200, GNS, DLAT, CTSL, DNAJB11, CAST, PDLIM7, GMPS, RPL21, HNRNPR, IRF2BP2, EHBP1L1, TMED10, ARF5, FAF2, PFAS, ZDHHC5, PPP4R2, TIMM13, PALMD, MAVS, SND1, IMMT, CCT5, PDP1, SSR4, SCRIB, KDM3B, EMD, PMM2, H1-5, ENO1, NOTCH2, PRDX3, ITM2B, YWHAQ, INF2, RNMT, NME3, STAT1, NPEPPS, WNK1, IMPDH2, BCLAF1, TIMM8A, EIF5, FKBP7, LBR, GTF2F1, PAWR, UCHL3, CS, ALDOC, EFNB1, RUVBL2, LTV1, VTA1, ADSL, DDB1, TBL1XR1, LIMCH1, PPA1, EDC4, EIF1AD, KIF15, ATP6V1C1, IK, NAPG, MRPL19, EIF4A1, VCP, CHP1, PRPF8, CLUH, REPS1, EIF2A, GMPPA, LDHA, RBM34, FXR1, VCAN, NELFB, IPO9, FARSB, RRP9, DHX30, SRSF3, PSMD2, BUD13, EIF2AK2, OSTF1, STOM, PDS5A, TUBB3, TIGAR, CKAP4, PDCD6, OPA1, NDUFA8, TIMM10, VASP, GRN, CAPZA1, CBR1, PRPF31, CIAPIN1, PARN, PEF1, SART3, PIR, ZFYVE16, NF2, ERGIC1, SRRM2, CARHSP1, HYOU1, PDRG1, CHCHD5, MRPL12, GFM1, LUZP1, RBM12, NARS1, PPME1, HSP90B1, MAP4K4, CNOT1, PSMB5, PSMD1, PSMC3, TSC22D2, ANP32A, PDXDC1, S100A13, SF3A2, EFTUD2, ILF2, HNRNPAB, NDUFV2, NNMT, PCBD1, PCMT1, UBQLN1, UGP2, STUB1, BTF3, MYLK, DAP3, TRAPPC3, TBCB, ARID1A, CSRP1, DDOST, HKDC1, RTCB, MPST, EIF3K, ACTN1, NUDCD3, PPP1R12C, YKT6, GFPT1, TBCE, RAB10, ACTR2, TAGLN, LAMB1, MPRIP, GART, UNC13D, ITGA2, RBM19, CAPN2, COL4A2, IWS1, RABL6, UBA2, POLR2D, SF3B2, SRSF5, TAX1BP3, EIF4EBP2, CTSC, PFKP, CBX5, GFUS, RBM14, PSMB3, RRS1, CTSZ, TRIP11, RPL11, DPP3, AK1, LMNB2, SURF6, PFN1, P4HA1, ILF3, SCAF8, ICAM1, IPO5, ABCE1, ZRANB2, NASP, COPA, S100A16, SF3B1, LONP1, MRPL15, CALU, BOLA2, RPL10A, SZRD1, FXN, CLIP2, EWSR1, MXRA7, DYNC1I2, H1-10, TCEAL4, PIH1D1, RAN, PACSIN2, RPRD1B, COPB1, CCDC47, TNFAIP2, PEBP1, LSS, IARS1, CACYBP, YBX1, AKAP13, DSP, FH, STRN4, PSMD14, RPL9, COX4I1, PPP2R1A, TIMM8B, RSL1D1, ARFIP1, PGM3, LRRC40, NME1, DFFA, DHX9, HLA-A, LGALS1, SLC2A1, PKIA, USP14, PTK7, FAM50A, GNG12, CCT6A, CLTC, UROD, AKAP12, PSPC1, RPS28, SH3GL1, PPIA, ANXA5, MMP14, OAT, PSMB2, UBE2G1, HSPD1, ATP5PO, PELP1, NUDT21, CHTF8, DKC1, IGF2R, CDC42EP4, RPS13, CGGBP1, BPNT1, S100A6, SPTAN1, LUC7L3, SUB1, AKR1B1, TBCA, RBM3, RTRAF, HSPA9, EPN1, ATP2B4, GBA1, QPRT, TGFBI, ADPRS, PYGB, RNASET2, ME2, AATF, SNAP23, CDH13, TUBB4B, FABP5, ATP2A2, PTGFRN, DDX1, FHOD1, GSS, GTPBP4, MCCC2, CDK6, CCDC43, IFT27, TMA7, UFM1, MRC2, UPF2, CALR, MSH2, HSPA4, SLC7A5, PTRHD1, KPNA3, CYB5R3, IARS2, ECHDC1, TRMT61A, ATP6V1E1, EML3, PLOD1, RPS8, ZNF148, ECHS1, BOD1L1, PHLDB1, ACTL6A, FAM107B, AIP, SMARCA5, SMS, PSMC2, ACBD3, PLS3, PPP1CC, EIF5A, TTLL12, AK4, TRAP1, DBN1, LRRFIP2, HINT2, SLC39A10, HMGN1, ILK, DHCR24, RNH1, CHCHD3, EEF1G, DDX21, RPLP1, EFHD2, MRRF, PSMB4, C11orf68, CHMP4B, PRPF19, LIMA1, LRRFIP1, CHMP4A, STX7, GCC2, SEC24B, TMED9, DDX39B, SNRNP70, TRIOBP, VARS1, CDC42EP3, RPS12, DNMT1, MARCKS, PDIA4, HMGB2, PPFIBP1, PLIN3, DHX38, CD99, TSR2, FUCA1, CBL, NME1-NME2, EIF4G3, YWHAE, PHAX, KHDRBS3, GLRX, SDC4, EPS8, YAP1, DOHH, MAPK1IP1L, PWP2, CYFIP1, PSME1, EIF3E, CSTF2, PTPN1, RRM2, RPL24, DBI, GTF2I, LMNA, SDC1, KRI1, SF3B4, PRDX2, GAPDH, CSK, C1orf52, PITRM1, GCA, PGAM5, PMPCA, PTMS, TUBB4A, LETM1, LARP4, CDK5RAP3, SRM, SEZ6L2, EIF3L, DHFR, PDCD6IP, ABHD12, ADAM17, FLOT2, ACTR1A, TOP2B, CD44, EEF1D, SRSF1, COG2, VAMP8, TRA2B, DUT, KTN1, WDR75, GRWD1, TLN1, TACC2, DENR, AP2B1, MCAM, NAPA, OGT, SMC4, XRN2, RRP12, DEK, SNX3, CTSB, CLTB, HDLBP, NUDCD1, PSAP, NUP93, CKS1B, NENF, ERP29, NAP1L4, MANF, TALDO1, ECE1, SPR, COASY, NOP2, RPL10, SUMO2, FKBP2, SMU1, DNAJB6, ERH, CHMP2B, RPL4, CLTA, BRD4, KPNB1, DIDO1, RBM25, CSE1L, MRPL44, STIP1, LUC7L, STX8, ARPC1B, AACS, QRICH1, SUPT5H, SMNDC1, MYH10, HMGN2, ATP1B3, ACP1, DPF2, PSPH, CWC15, MFAP1, PTBP1, PDAP1, EHD4, GRIPAP1, MCM6, U2AF1, LARP1, STT3A, PRKAR1A, C19orf25, NUMA1, LAMC1, OPTN, SLIRP, EIF4EBP1, P4HB, BAIAP2L1, EGFR, PHACTR4, HSPH1, CNN2, PGK1, PTGES3, RTF1, BCL9L, CZIB, SUCLG1, NUCLEOLIN, TIMCC, PPIF, SDF4, ARPC5, BCAM, EZR, PAFAH1B1, VPS4A, RBM7, CAPG, DNTTIP2, ACACA, COPS3, GLG1, IDE, NAGK, NUP50, SLAIN2, RBM10, WASF2, BIN1, CETN2, LYPLA1, GOLGA2, RAB3B, EEF1B2, POLR1C, RPS7, ITGA3, SF3B3, TXN2, PMPCB, SEPHS1, RPL18, ATP6V1B2, IMPDH1, RPL14, STAM, HSD17B4, SLC4A7, GNL1, HDGF, COX5B, EPHA2, PLD3, CASC3, FAHD2A, API5, ITGAV, SRP9, CKAP5, SUCLG2, EPS15, TAGLN2, NIT2, NOLC1, RPS21, MIEN1, RFC4, PGM1, COPG1, TNPO1, BAG3, NHLRC2, BICD2, CAP1, MCTS1, PDCL3, ESYT1, CRKL, GLRX3, DSTN, RPS6, ACSL1, REEP5, BSG, MSN, EIF4B, SNW1, UBQLN2, BMP2K, AP3S1, DNAJA2, ARPC5L, LARS1, TRIM25, LAMP2, UBA5, SPC24, ADAM10, TUFM, FBL, SRP72, CCDC91, PHGDH, UBFD1, NRBP1, PABPN1, SFPQ, PDLIM1, PARVA, MAP2K1, PGRMC1, UBQLN4, FKBP4, CD2AP, ADI1, PPIC, EIF3I, GET3, ACAT2, NPC1, CASP3, ZC3HAV1, C12orf43, H1-3, IQGAP1, ATXN10, PLBD2, VIM, YTHDF3, THOC2, HSPE1, CTNNBL1, APP, NCOA6, SORD, PHB2, ANKHD1, SEC23B, U2SURP, FKBP10, VPS4B, FILIP1L, ANAPC16, FKBP9, LAP3, WDR36, RPL35, DDX27, GOLM1, ARPC3, NUTF2, FAU, SMC3, HMOX2, ACIN1, MAP7D1, UBAP2, CPPED1, TMSB10, ELAVL1, DLST, ACADM, ARL6IP5, GSTO1, PSMA4, FIS1, LLPH, CFDP1, SLC25A24, EIF1, TOLLIP, TACC1, ARHGEF11, PEPD, EIF3A, USP5, SLC39A6, MAT2A, RRBP1, TIPRL, PNPT1, H1-4, SLC25A5, WDR44, POLR2M, NAA50, NAT10, GPS1, GIPC1, ATIC, PTPRF, TBC1D5, ZW10, ARSA, SEC61A1, PLXNB2, BCCIP, CREBBP, CCT8, AXL, XPNPEP1, PTPN11, PSMC6, EPB41L2, ADAR, MYOF, HNRNPH2, HSD17B12, PSMC1, GBE1, PNPO, ATP5MG, WBP2, PTPRJ, ALDH2, HNRNPD, TES, HSBP1, S100A11, RNPS1, PRCP, AP3M1, ALDH7A1, CC2D1B, ZNRD2, DYNC1LI2, EPHB2, TMF1, M6PR, DBNL, PPP1R12A, DNASE2, PSMC4, ATP5PD, STRAP, OGA, IFI16, PVR, SERPINH1, TRAFD1, LRPAP1, CLNS1A, UBXN4, DR1, TGOLN2, ACTR3, HINT1, HADHA, LRRN4, ANP32B, EHD1, GSTM3, FTSJ3, PHB1, NOP56, KIF5B, PSMB7, SUCLA2, GFPT2, CD63, PDCD11, GRSF1, SRSF9, NLE1, NSUN2, DNAJB2, CDH2, DHX36, NDUFS3, USP10, HNRNPU, BZW2, HNRNPF, ACTB, CDK1, THUMPD1, WARS1, RBM8A, ARHGAP1, ERAP1, RPS11, RANBP1, CCS, COLGALT1, PGD, PRDX4, FARP1, ACTN4, IGF2BP3, SRSF7, VAPA, DRG1, USO1, SHFL, FUBP1, CDKN1C, RPL34, PALM2AKAP2, COPB2, ANXA1, MIF, MCM4, PSMB6, RBX1, DDX46, GOLGB1, JUN, APEX1, PXN, RPS3A, PSMD5, CYCS, HYPK, BUB3, EIF3D, BCL2L13, PFKM, SEC31A, CADM1, LAMP1, CNN3, IGFBP7, MRPS27, RAB1A, ALDOA, PDIA3, RPL12, ARL3, NUP153, CDC42, ARFGAP2, DNAJB1, UMPS, TYMS, SNAPIN, PEA15, GINS4, DDX23, SNX27, RPS15A, PPAT, FAM120A, RPL5, PJA2, NAA15, RGS10, HSPA8, MYG1, YWHAG, NOL6, FUS, RPL36, UBXN7, LEMD3, ALDH4A1, HMGA1, FTH1, EPB41L1, FDX1, LRRC59, CAND1, NT5E, PFKL, CUX1, SPATS2, TPM4, PPM1A, RRM2B, NUDCD2, POLR2I, SSBP1, UBE2M, MDC1, SAFB2, HNRNPA2B1, EIF2S1, PPP6R3, LAMTOR1, RSRC2, BAG2, ATP5PF, PHF23, UTP14A, NOPCHAP1, GOLIM4, NUDT5, PPID, NIPSNAP1, AHNAK2, OSBP, ADK, HNRNPUL1, POFUT1, APMAP, YARS2, SEC61B, GMFB, OTUB1, RPS18, ZCCHC8, ANXA3, UGDH, FHL2, ACAD9, NEXN, AASDHPPT, NDUFB10, ACAA2, WTAP, MRPL43, DIP2B, HADH, PNP, RPS5, PLCB3, HEXB, GLIPR2, FNTA, UBA6, DAB2, PDLIM2, DDX6, RCC2, TRIP12, RWDD1, TJP1, PRKDC, VBP1, GOT1, DCTPP1, SPAG7, PCBP2, MRTFB, NMT1, PSMB9, PDIA6, NSF, RRP1B, BCAT1, ANP32E, LRPPRC, G6PD, TXLNA, PAX8, EEF2, TRIM44, MAT2B, NDUFA13, ARCN1, CDK5, RABEP1, YARS1, STIM1, BAG6, SRP14, OXCT1, PTK2, GOT2, CAPZB, KPNA1, RBBP7, CDCP1, SRRT, RTCA, NPM1, PSMA3, VAPB, AGRN, MPHOSPH10, HCFC1, EDF1, CHERP, TFRC, PSMG1, NUCB1, AHCY, LTA4H, GLS, AIMP1, EXOSC4, CREB1, DPP9, NHERF1, LACTB, PYCARD, BOP1, TARS1, DDX42, CYRIB, PDCD5, FNBP4, PSMD13, PSMA7, BICC1, CACNA2D1, RPLP2, ECH1, AMPD2, SWAP70, QKI, DPYSL2, CDC42EP1, CRTAP, UBA1, PICALM, SEC13, MRPL4, ASNS, TOMM34, SOD2, PPP1R18, ARHGEF1, PSAT1, CAPNS1, NUP62, RPL7, HNRNPL, RPL17, PACS1, MRPS23, KNOP1, CRYAB, GDF15, SH3KBP1, EIF3F, SNX2, NDE1, NCAPH, NIBAN2, CD47, COPS4, RBM42, SSRP1, ME1, ROBO1, COPZ1, COX5A, CDC37, RBM28, CEP170, SRI, RBBP4, PRPF40A, MIER1, SNRPE, GLO1, UCHL1, PDCD4, EIF2B2, PPP1CA, TMPO, DCUN1D1, AAMDC, CC2D1A, SPATS2L, GALE, ETFA, RIN1, SH3GLB1, SKP1, PPP1R13L, RHEB, GTF2E1, UQCRC2, STX6, CASK, ACOT7, PAFAH1B2, LSM3, DARS1, CSTB, LMNB1, HEATR1, GOLGA4, CD2BP2, LEO1, NAP1L1, BLOC1S2, RNF213, PES1, TPP2, SRGAP2, CLIP1, COTL1, BAD, U2AF2, PHLDB2, GYG1, TSC22D4, CDC42EP2, MATR3, RFC2, SDSL, CNPY3, CRYZ, TIMM50, TIA1, THYN1, PPP1R14B, TRIP6, FN1, GLRX5, EIF2S2, ATXN2L, GPALPP1, VPS26A, CHMP5, NELFE, GDI1, MAPK1, PDHB, NOP16, RALY, XRCC6, CTPS1, PAPSS1, KIF1B, ABRACL, PAICS, RPN2, PSMD9, LZTFL1, STAU1, MTDH, H4C1, CDV3, SH3BGRL3, ENY2, KHDRBS1, NCKAP1, RNASEH2C, MYBBP1A, PDS5B, FSCN1, PFDN2, FAM168A, STX12, AP2M1, GMDS, FTO, EIF4A2, CPNE3, GLOD4, CNPY2, SF3A1, LGALS3, RAB7A, ADSS2, LANCL1, SGTA, IDH1, LAMA4, PUF60, GAA, VPS35, GSKIP, SART1, NOL7, NAE1, EIF3B, LSM8, COMMD9, HARS1, HTATSF1, TXNDC9, PQBP1, MRPS34, SHMT2, SNRPD2, PRKAR2A, C9orf78, TKT, MCM3, UQCC2, QTRT1, LGALS3BP, LPP, OCIAD1, INPPL1, PRKAA1, FASN, LIN7C, RTN4, TMEM132A, PIK3C2A, MRPL13, ATP6V1F, HEATR3, CARS1, VDAC2, BCAS2, RELCH, SRSF11, SEC24C, PPA2, POLE3, MAP1B, C12orf57, UBAP2L, MIA3, CCDC80, WDR1, PPP2R2A, HSPG2, CGN, HNRNPC, LRBA, EML4, EIF4G2, MLLT11, RELA, ATP6V1H, ACADVL, ARHGAP18, CAPRIN1, HNRNPA0, CCDC124, ANXA6, PBDC1, NDUFS8, PXDN, SETD7, RPS27L, DDX19A, POGLUT3, DLG1, PFDN4, TXNL1, HSP90AB1, EIF6, BAG5, RPS14, SH3GLB2, CES2, RPL8, RAB5C, SHC1, RPAP3, MCM5, AMIGO2, CDC5L, ETHE1, WFS1, TGM2, SEC22B, ENG, MBD2, UTRN, BSDC1, MIA2, OGDH, BANF1, PPP1R9B, YWHAB, PRDX6, XRCC5, ACLY, CTNND1, UBA3, SUGP1, ERP44, HIBADH, MIX23, MRPL47, EIF4A3, HNRNPK, NDUFS1, ETF1, CHTOP, MVD, PGP, DNAJC10, CCT2, AK3, CCAR2, LRP1, GSTP1, BOLA1, FLNA, WBP11, COL18A1, RPL22, PTPN12, RAB8A, LEMD2, COMT, ZNF207, ACO2, NSFL1C, CLASP1, HSPA4L, SNRPD3, PPP3CA, TARDBP, HSD17B10, CORO7, PIN4, COXFA4, TUBB6, YWHAH, VDAC1, IFI35, TMOD3, RPS27, INHBA, LASP1, RPL38, MRPS35, NUCKS1, ATG7, PRCC, LNPEP, BLVRA, ANXA11, GPC1, VCAM1, PSMA2, SVIL, TSR1, DGKA, APEH, MYL6B, HEBP1, KPNA4, BCAT2, OXSR1, SERBP1, RCN2, CAPZA2, THBS1, RAB11FIP1, SCAMP1, ALCAM, GNAI2, CNOT2, GIGYF2, SRSF2, ZC3H4, CUTA, PDHA1, LMAN2, RPS16, TPP1, PRPS1, F11R, PRNP, GPD2, TIAL1, PSMD12, DCTN3, RO60, RPS24, ARHGAP17, GPRIN1, POFUT2, PRRC2A, EFCAB14, SLC16A3, DPYSL3, TPBG, RAVER1, ARHGEF18, TSN, HSPA1A, ARF4, UPF1, YTHDF1, CNOT12, SEC23IP, IMPA1, GPKOW, P4HA2, TFAM, TCEA1, DNM1L, STMN1, FDXR, MDH1, RAMAC, CNDP2, CORO1B, AAK1, ERCC6L, ARFGAP1, CAP2, LAMTOR5, ATL3, NFATC2IP, PSME3, TPR, MVP, RIC8A, PBXIP1, ASAP1, C1QBP, ISY1, SSR1, NUP155, PFN2, TRNT1, EIF3G, CRIP2, HLA-B, RAP1GDS1, DDRGK1, BCL7C, PSMB1, DLGAP4, POMP, SCFD1, EEA1, NOC3L, RILPL1, GSN, PTGES2, H1-0, G3BP2, STK4, ZNF143, COX6B1, SAE1, MRPL40, SAMHD1, CPOX, EEF1A2, JUND, LRRC47, TUFT1, RAB2A, SUMF2, PAFAH1B3, CBFB, SEC16A, CDK12, HSPB8, MAPK14, TACC3, MYRF, RPL31, MRPL23, H2BC26, RWDD4, MTAP, LMO7, POLR2A, RSU1, MYO6, GNPDA1, NDUFV3, CCDC86, CCT4, KPNA6, TXNDC17, TBC1D10B, ALYREF, SRPRB, RFX5, ATG3, CTSD, BCL10, ITGB1, MAGED2, PARP1, BID, KRT18, SRP68, KGD4, SFN, ABHD14B, PRKCSH, HOOK3, TMX1, UQCRC1, ATP5F1B, FAM114A1, SPINDOC, FOSL1, ASPH, MRPL50, NIN, SSB, BCAR1, SUMO1, GPI, LIMD1, PSMC5, ETFB, DAG1, NCAPG, GPN1, HEBP2, CRK, PSMA5, CSF1, HSPA5, ACAT1, PRRC2C, PSMA1, ACTBL2, DDX17, SPARC, SQSTM1, TPD52, GOLGA3, CRELD2, LSM1, CIRBP, PLOD3, IDH2, XPOT, HSPB1, AK2, AJUBA, NHP2, DST, LPXN, CCDC9, CASP1, PPIB, SCD5, PPM1B, GOLGA5, GPX1, NUDT9, MNAT1, ANLN, EIF3J, REXO2, SYAP1, CMPK1, PPHLN1, FUBP3, CUL2, PREP, TWF2, BAX, TCERG1, AKR7A2, SLC7A6OS, ATP5F1A, POLR1G, CSDE1, ENSA, PTGR1, RNPEP, MRPS9, ATXN2, PSMD11, SCP2, SRRM1, PSMB8, EPRS1, KHSRP, SERPINB9, EBNA1BP2, DNAJC9, COPS2, EPHX1, RECQL, UQCRB, UBE2L3, CD109, STK3, IST1, POLDIP2, LBH, CAD, PAPOLA, CTBP2, PRDX5, IKBIP, CAV1, SAP30BP, MED22, RBPMS, HNRNPH1, TJP2, SMARCE1, PRRC2B, KIAA1143, SORBS3, SDE2, E2F4, ZC3H15, RAI14, G3BP1, SRSF6, GNAS, IRGQ, PPP2CB, UAP1, SNRPA, STAM2, UNC45A, HEXIM1, PMVK, SYNCRIP, HNRNPM, RAB11FIP5, QDPR, PROCR, UBE2Z, SKIC8, ALDH9A1, GINS3, PYGL, NFU1, NTMT1, NUP35, CLIC1, SF3A3, PPIL1, MCM7, NUDC, GSR, RCN1, PUM1, SLK, MOGS, CDH6, SNX12, GDI2, ARHGDIB, CAAP1, RPL13, SNRPA1, NOP14, NUP54, RRP15, CPD, AHCYL1, MTPN, THOP1, SON, HMGA2, PARK7, EPDR1, CFL2, PNN, SNAP29, RPL23A, TPT1, ARK2N, AARS1, ELAC2, TNIP1, PCNP, MYCBP, SLC25A3, SYNPO, GRHPR, OSGEP, PTMA, FKBP15, FAH, NCSTN, DCDC2, RPL3, RCC1, LYPLA2, AP2A1, CTBP1, SDHB, SRSF10, RPS25, ZPR1, SRSF4, MAPRE1, PTER, MTHFD1L, PCNA, UBE2V1, GRPEL1, NONO, HUWE1, FKBP3, IPO7, SOD1, PSMA6, TIMM9, AHSA1, DIABLO, CUL4B, CPSF7, CTNNB1, CAT, RAD50, NAA10, ATP6V0D1, TGFB1I1, SLC3A2, CDCA3, GCSH, CHD4, ENAH, PCBP1, GADD45GIP1, MACROH2A1, ARHGDIA, ASNSD1, GORASP2, ZC3H18, TOMM22, TXNDC5, SAFB, RRAS2, HEXA, ISCA2, RDX, FLII, THRAP3, SP100, RBMS3, NOL3, SERPINB6, TPD52L2, PIP4K2C, AKR1A1, YTHDF2, RPS23, CAPN1, DLD, RBMX, PDXK, RPS19, MECP2, TWF1, WIPF2, RPS9, FMR1, PON2, MSRB3, DCTN2, ALDH1B1, PLEKHO2, ADH5, YWHAZ, ZNF638, TXN, TSSC4, URM1, MKI67, H1-2, NR3C1, RABEP2, FARSA, MYO1C, SMTN, BROX, ESD, NACA, NCS1, DDX5, USP7, CSRP2, DHCR7, CBX3, GRB2, HPRT1, PLEC, NSDHL, PTPRK, MTREX, HK1, EIF2B1, UFL1, SLC1A5, LMCD1, TAF10, PLOD2, ATAD3A, PPCS, HP1BP3, RAD23B, DHX15, PAPSS2, ENO2, GGH, PUS1, SPTBN1, ATP2B1, SEPTIN11, SPAG9, PSME3IP1, RPL7A, RPL28
Column: mmc4.xlsx-UO-31-Symbol

Paper: PMC8313754 (part 1 of 4)
